Paper: PMC11781583
Source: Rummagene, which extracts columns of genes from supplementary tables. Genes are given as human symbols even where the study used another organism, and not in the table's order.

Column: keae161.nxml-Table_1-Genetic_feature
Genes (7): FKBP5, IL36RN, LPL, RHOH, SLAMF1, SMIM3, TSC22D3
